Paper: PMC10999697
Source: Rummagene, which extracts columns of genes from supplementary tables. Genes are given as human symbols even where the study used another organism, and not in the table's order.

Column: main.nxml-Table_2-Gene; mmc3.pdf-7-Table_2_Significant_genes_associated_with_Bipolar_disorder_BD_identified_by_CSTWAS
Genes (6): MEI4, NTM, PLAAT4, RIPOR1, SULT1A3, ZNF280D

Column: main.nxml-Table_3-Gene; mmc3.pdf-8-Table_3
Genes (5): CALCRL, FAT4, FGF7, ORC2, WDR37

Column: main.nxml-Table_4-Gene; mmc3.pdf-10-Table_4_Significant_genes_associated_with_Serum_Urate_Level_SUL
Genes (5): ASGR1, CARMIL1, PDE8A, PPP1R16B, ZGPAT
